Paper: PMC5669488
Source: Rummagene, which extracts columns of genes from supplementary tables. Genes are given as human symbols even where the study used another organism, and not in the table's order.

Column: NIHMS73103-supplement-Supplementary_tables.docx-0-Gene
Caption: We also detected genetic variants for platelet count within ARHGEF3, BAK1 and HBS1L-MYB. In **supplementary Table 1**
Genes (79): CD33, ABCC4, IRF1, DUSP6, CABLES1, AKAP10, TAOK1, TMEM50A, MAP1A, DENND2B, FADS2, PSMD3, SMG6, RCOR1, ATXN2, F2R, LY75-CD302, PNPLA3, HEMGN, CUX2, DDHD1, GCKR, RASGRP4, TPM1, ARFGAP3, ITPK1, EXOC3L4, RCL1, RNF145, MICA, BAK1, CBL, ZMIZ2, PTPN11, TMPRSS6, AK3, MEF2C, SYN2, CDKN2A, CARMIL1, KALRN, ARHGEF3, SATB1, BAZ2A, ACKR1, MFN2, SH2B3, APOH, FEN1, PDIA5, EXOC3L2, PLCB4, THPO, EHD3, RAD51B, EXOC6, HLA-DOA, HLA-B, GP1BA, ZFPM2, DRC12, EPS15L1, DNM3, HSD17B13, ANKDD1A, ARVCF, TMCC2, PEAR1, TPM4, LTBR, CDK6, GCSAML, NFE2, CFAP251, IGF2BP2, ITGA2B, BRD3, SIRPA, THADA

Column: NIHMS73103-supplement-Supplementary_tables.docx-1-Gene
Caption: We also detected genetic variants for platelet count within ARHGEF3, BAK1 and HBS1L-MYB. In **supplementary Table 1**
Genes (8): GSDMB, KRT23, ALDH8A1, HLA-DPA1, MSL1, GSDMA, HLA-DPB1, TAPBP

Column: NIHMS73103-supplement-Supplementary_tables.docx-2-Gene
Caption: We also detected genetic variants for platelet count within ARHGEF3, BAK1 and HBS1L-MYB. In **supplementary Table 1**
Genes (46): CDK2AP1, RAB27B, SPX, VSIG2, TREML1, LIMS1, CD226, CTTN, NEXN, LGALSL, JAM3, LMNA, PEAR1, MFAP3L, LTBP1, CALD1, SEPTIN5, TSPAN9, TTC7B, FHL1, NRGN, CAVIN2, CTDSPL, CMTM5, PTGS1, MTURN, ALOX12, ABLIM3, MTPN, TUBA1C, TPM1, GNG11, RSU1, SH3BGRL2, MYL9, PDLIM1, PCSK6, SLA2, TBXA2R, MAX, TMEM158, PGRMC1, ILK, GNAZ, TSPAN33, NDUFAF3
